Source: Rummagene, which extracts columns of genes from supplementary tables. Genes are given as human symbols even where the study used another organism, and not in the table's order.

Genes (279): SNAP25, SFN, MYH10, PDE1A, FMNL2, NDC1, MAP3K13, LY6K, MYH11, CKAP5, CDC20, ALOX5, SLC7A2, MTERF3, PABPC1L, STMN3, LGR5, PLXNA1, GNL2, POTED, STING1, LGR4, CLU, GGA2, BIRC5, SLC7A8, IBSP, STXBP4, LPAR3, RWDD2A, SRSF11, NMU, AURKA, SLC35B3, GBP1, GPC3, FGD6, BCAT1, MINAR1, FIGN, NOM1, HIF3A, MELK, FOS, KIF20A, ZWINT, DDX54, ST14, RSAD2, MEOX1, LSM4, CFH, DLGAP5, TMEM39A, RGS13, CSRNP2, KLF12, HIPK2, ADGRL2, CXCL11, DLGAP1, IGF2, HLA-DQA1, FST, CPVL, PBK, CHN2, ZFP69, RACGAP1, CENPF, SAMD9, CCR5, KRT6A, CCNA1, SERPINA1, PLCD3, RNF130, SPATA18, MYO1D, CALB1, GAL, PLPP2, ADGRG2, STK35, PTK2, LRP8, SOSTDC1, AP3B2, CAPN2, NAV2, IFI44, MCM8, PGGHG, ARIH2, BGN, FKBP4, L1CAM, CENPU, PTH2R, C20orf204, RERG, DDX39A, HLA-DPA1, MAGEA4, TMEM87A, SBNO1, NCAPD2, FMO2, SLC9A3, NECTIN3, ISG15, NR4A2, MEIS2, CYP3A5, PLAUR, LONRF2, GNAI1, ALKBH1, KLHDC3, TFG, ZNF551, NCKIPSD, ADGRG6, MAML2, IFI6, MECOM, HMGA2, KYAT3, PRR4, PLPP3, LRATD1, ADGRA2, SC5D, IRF7, KCNE3, SSBP3, CMTM7, RPL22, HMGB2, AKR1E2, ABRAXAS2, HLA-DRA, AMY1B, ATAD2, ERBB4, ANXA1, FLG, RAD51AP1, CCNB2, RSPO3, FOXM1, SYNPO2, NLGN4X, MYCL, CLDN1, ARHGEF4, IGFBP5, CDC25A, MACC1, TIGD4, PPL, NFIB, PANK2, S100A2, NR4A1, FABP4, ZNF606, ZNF750, IFI44L, KRT14, BBX, MX1, DDX17, TNFAIP2, GRB7, HLA-DPB1, IGF2BP3, ASPM, TOP2A, PSEN1, SLC26A7, IL6, CLIC5, SLC35A5, IFIT1, PHRF1, NID1, GRK3, RASEF, GATA2, BLZF1, PLAG1, PPP2R3A, PCDH7, DEFA4, HAPLN1, CXCL2, KIF23, ANO1, LPAR6, GRIA2, FOXP1, DACH1, FAT1, LMNB1, THTPA, RPS21, ITGB2, ALDH1A2, DPP4, GLMN, ERP27, FUT9, RDH13, HLA-DRB1, RBPMS, IL4I1, ANXA7, MAP10, TFRC, NUSAP1, CCNB1, CHRDL1, ANXA2, SCAF4, AKR1C1, CHD7, KLF4, CEBPD, GINS1, IGFBP6, NT5E, NMT2, API5, GPR137C, BST2, FBXO9, SNX27, TM2D1, KYNU, CYB5B, PRKCI, PELI2, CDC50B, CDK6, TNFRSF11B, CRLS1, NR2F6, KIF14, PFDN4, NOD1, HOXC6, CHST12, APBB2, RAB11FIP3, ATP8B1, NUF2, PREP, CXCL1, RAE1, NCAPG, PHLPP2, MUC4, PROM1, LRP6, CDKN2A, PNMA2, SST, RUNX3, CARD14, LHX1, ILF3, SACK1D, STMN1, PAX2, THSD4, COL6A2, MET, SGO2
Column: NIHMS119254-supplement-1.xls-Sheet1-Symbol
Caption: carcinoma with more than 2 fold with a false discovery of less than 20% (**supplemental table 1**)

Paper: PMC2736318
